Paper: PMC9258630
Gene lists read by software from the paper's tables and supplementary files (Rummagene). Names were converted to human gene symbols, whatever the organism studied; row order is not kept.

Column: Data_Sheet_1.docx-1-Gene; Data_Sheet_1.docx-9-Gene
Caption: were described in the following sections. The list of dietary supplements is shown in **Supplementary Table 1**  Click here for additional data file
Genes (8): APOE, BCO1, FADS1, FTO, GC, MTHFR, TCF7L2, TMPRSS6
